Gene lists read by software from the paper's tables and supplementary files (Rummagene). Names were converted to human gene symbols, whatever the organism studied; row order is not kept.

Genes (97): ABCC9, ACAN, AFF4, ALPL, AMMECR1, ANKH, ARID1B, AUTS2, BMP2, CHD7, CLCN7, COL10A1, COL11A1, COL1A1, COL1A2, COL2A1, COL9A2, COMP, CREBBP, CSNK2A1, CUL7, DYM, DYNC2H1, DYSF, EBP, EFTUD2, ENPP1, ERCC5, EVC2, FGF23, FGFR1, FGFR2, FGFR3, FLNA, FLNB, FN1, G6PD, GHRHR, GHSR, GJB6, GLI2, GNAS, HESX1, HMGA2, HUWE1, IFITM5, IGF1R, IGF2, IGFALS, IGSF1, KCNQ5, KIF1A, KMT2C, KMT2D, LAGE3, LBR, LHX3, LONP1, LTBP3, MAP2K2, MATN3, MBTPS2, MRAS, MYO5A, NF1, NFE2L2, NIPBL, NPR2, OBSL1, PDE4D, PHEX, PIEZO2, PNPLA2, POLA1, POLR1A, PQBP1, PRMT7, PTH1R, RAF1, RECQL4, SAMD9, SETD2, SHH, SHOX, SLC6A8, SMARCA2, SMS, SON, SOX11, SOX4, SP7, STAT5B, TBX1, TRPS1, TRPV4, WWOX, ZC4H2
Column: biol-2022-0853.nxml-Table_1-Gene; biol-2022-0853.nxml-Table_2-Gene

Paper: PMC11087740
